Paper: PMC6179386 (part 1 of 3)
Source: Rummagene, which extracts columns of genes from supplementary tables. Genes are given as human symbols even where the study used another organism, and not in the table's order.

Column: elife-37059-fig1-data1.csv--A2M
Caption: Source data for Figure 1A: Co-abundance networks in edgelist format (Columns: Protein A - Protein B).Co-abundance network for M(-)
Genes (1841): A2M AAK1 AATF ABCD3 ABCE1 ABCF1 ABCF2 ABHD10 ABHD12 ABI1 ABR ABRACL ABRAXAS2 ACAA1 ACAA2 ACAD9 ACADM ACADS ACADVL ACAP2 ACAT1 ACAT2 ACBD3 ACIN1 ACLY ACO1 ACO2 ACOT2 ACOT7 ACOT9 ACSL1 ACSL3 ACSL4 ACSL5 ACSS2 ACTBL2 ACTG1 ACTL6A ACTN1 ACTN4 ACTR1A ACTR1B ACTR2 ACTR3 ACY1 ADAM10 ADAM17 ADAM9 ADAP1 ADH5 ADK ADNP ADPGK ADRM1 ADSL ADSS2 AFG3L2 AFP AFTPH AGFG1 AGK AGL AGO1 AGO2 AGPS AHCTF1 AHCY AHCYL1 AHNAK AHSA1 AHSG AIF1 AIFM1 AIMP1 AIMP2 AIP AK1 AK2 AK3 AK4 AKAP13 AKAP9 AKR1A1 AKR1B1 AKR7A2 ALB ALCAM ALDH1B1 ALDH1L2 ALDH2 ALDH4A1 ALDH7A1 ALDH9A1 ALDOA ALDOC AMPD2 AMPD3 ANKHD1 ANKRD17 ANKRD44 ANO6 ANP32A ANP32B ANP32E ANPEP ANXA1 ANXA11 ANXA2 ANXA4 ANXA5 ANXA6 AP1B1 AP1G1 AP1M1 AP2A1 AP2A2 AP2B1 AP2M1 AP3B1 AP3D1 AP3M1 APBB1IP APEH APEX1 API5 APIP APLP2 APMAP APOC2 APOOL APPL1 APRT ARAP1 ARCN1 ARF1 ARFGAP1 ARFGAP3 ARFGEF1 ARFGEF2 ARFIP1 ARGLU1 ARHGAP1 ARHGAP17 ARHGAP18 ARHGAP25 ARHGAP30 ARHGAP4 ARHGDIA ARHGDIB ARHGEF1 ARHGEF2 ARHGEF6 ARHGEF7 ARID1B ARIH1 ARIH2 ARL3 ARL8B ARMC8 ARPC1A ARPC1B ARPC2 ARPC3 ARPC4 ARPC5 ARPP19 ARRB1 ARRB2 ARSB ASAH1 ASAP1 ASCC3 ASH2L ASL ASNS ASPH ASS1 ATAD3A ATG3 ATG7 ATIC ATL3 ATM ATOX1 ATP13A1 ATP1A1 ATP1B1 ATP1B3 ATP2A2 ATP2A3 ATP2B1 ATP5F1A ATP5F1B ATP5F1C ATP5ME ATP5MG ATP5PB ATP5PD ATP5PO ATP6V0D1 ATP6V1A ATP6V1B2 ATP6V1C1 ATP6V1E1 ATP6V1H ATXN2 AUP1 B2M BABAM2 BAG2 BAG6 BANF1 BASP1 BAZ1A BAZ1B BCAP31 BCAS2 BCAT1 BCL2L13 BCLAF1 BECN1 BICD2 BIN2 BIRC6 BKGD BLMH BLVRA BLVRB BMP2K BOD1L1 BPNT1 BPNT2 BRD2 BRD3 BRD4 BROX BSG BST1 BTF3 BTF3L4 BTK BZW1 BZW2 C11orf58 C3 CA2 CAB39 CAD CALM1 CALR CALU CAMK1 CAMK2D CAMSAP1 CAND1 CANX CAP1 CAPN1 CAPN2 CAPZA1 CAPZA2 CAPZB CARD9 CARS1 CASP3 CASP4 CASP8 CAST CAT CBL CBR1 CBS CBX3 CBX5 CC2D1B CCAR1 CCAR2 CCDC25 CCDC47 CCDC88A CCDC93 CCT2 CCT3 CCT4 CCT5 CCT6A CCT6B CCT7 CCT8 CD109 CD163 CD2AP CD36 CD44 CD81 CD9 CDC123 CDC37 CDC42 CDC42BPB CDC5L CDC73 CDK11A CDK11B CDK5 CDK5RAP3 CDK6 CDK9 CDKN2AIP CDV3 CEBPZ CELF1 CELF2 CEP170 CERT1 CES1 CETN2 CFL1 CFL2 CHAMP1 CHCHD3 CHD4 CHERP CHID1 CHMP1A CHMP4B CHMP5 CHORDC1 CIRBP CISD2 CKAP4 CKAP5 CLASP1 CLIC1 CLIC4 CLINT1 CLIP1 CLIP2 CLPB CLPX CLTA CLTB CLTC CLYBL CMAS CMPK1 CNDP2 CNN2 CNOT1 CNOT10 CNOT12 CNP CNPY3 COA7 COASY COG2 COG3 COG5 COL6A1 COLGALT1 COMT COPA COPB1 COPB2 COPE COPG1 COPG2 COPS2 COPS3 COPS4 COPS5 COPS7B CORO1A CORO1B CORO1C CORO7 COTL1 COX4I1 COX5B COX6C COXFA4 CPNE1 CPNE2 CPNE3 CPPED1 CPSF2 CPSF3 CPSF6 CPT2 CRIP1 CRKL CRTAP CS CSDE1 CSE1L CSF1R CSK CSNK2A2 CSRP1 CSTB CSTF3 CTNNA1 CTNNBL1 CTNND1 CTPS1 CTPS2 CTR9 CTSA CTSB CTSC CTSD CTSH CTSL CTSS CTTN CUL1 CUL3 CUL4A CUL4B CUL5 CUTA CUX1 CYB5R1 CYB5R3 CYBB CYC1 CYCS CYFIP1 CYRIB CYTH4 CZIB DAB2 DAP DAP3 DARS1 DARS2 DBI DBT DCPH1 DCPS DCTD DCTN1 DCTN2 DCTN4 DCUN1D1 DCXR DDB1 DDOST DDX1 DDX17 DDX18 DDX19A DDX23 DDX24 DDX27 DDX39A DDX39B DDX3X DDX3Y DDX42 DDX46 DDX5 DDX6 DDX60L DECR1 DEK DENND3 DENND4C DENR DGKZ DGLUCY DHRS4 DHX15 DHX29 DHX30 DHX36 DHX9 DIAPH1 DIAPH2 DIDO1 DIS3 DKC1 DLAT DLD DLGAP4 DLST DNAJA2 DNAJA3 DNAJB1 DNAJB11 DNAJC10 DNAJC13 DNAJC2 DNAJC3 DNAJC7 DNAJC8 DNM1 DNM1L DNM2 DNMT1 DOCK11 DOCK2 DOCK5 DOCK8 DOK3 DOP1B DPM1 DPP3 DPP9 DPY30 DPYSL2 DRG1 DSTN DTX3L DTYMK DYNC1H1 DYNC1I2 DYNC1LI1 DYNLL1 DYNLL2 DYNLRB1 DYNLT1 EBNA1BP2 ECH1 ECHDC1 ECHS1 ECPAS EDF1 EEA1 EEF1A1 EEF1A2 EEF1B2 EEF1D EEF1G EEF2 EFHD2 EFTUD2 EHD1 EHD4 EIF1 EIF1B EIF2A EIF2AK2 EIF2B1 EIF2B3 EIF2B4 EIF2D EIF2S1 EIF2S2 EIF2S3 EIF3B EIF3C EIF3D EIF3E EIF3F EIF3G EIF3H EIF3I EIF3J EIF3K EIF3L EIF3M EIF4A1 EIF4A3 EIF4B EIF4E EIF4G1 EIF4G2 EIF4G3 EIF5 EIF5A2 EIF5B ELAVL1 ELMO1 ELMO2 ELOC EMC1 EMC8 EML2 EML4 ENO1 ENO2 ENOPH1 ENSA EP300 EPB41L3 EPHX1 EPN1 EPRS1 EPS15L1 ERAP1 ERBIN ERGIC3 ERI3 ERLEC1 ERLIN1 ERLIN2 ERO1A ERP29 ERP44 ESD ESF1 ESYT1 ESYT2 ETF1 ETFA ETFB ETFDH EVI2B EVL EWSR1 EXOC1 EXOSC10 FABP4 FABP5 FAH FAM114A2 FAM120A FAM50A FAM91A1 FAR1 FARSA FARSB FASN FBP1 FCGRT FCHO2 FDPS FEN1 FERMT2 FERMT3 FGD3 FH FHL1 FHOD1 FIP1L1 FIS1 FKBP15 FKBP1A FKBP2 FKBP4 FKBP5 FLII FLNB FLOT2 FMNL1 FMNL2 FN1 FNBP1 FNDC3A FNDC3B FNTA FRG1 FSCN1 FTO FUBP1 FUBP3 FUS FYB1 FYN G3BP1 G3BP2 G6PD GABARAP GALNT2 GANAB GAR1 GART GATD3 GATM GBA1 GBE1 GBP1 GBP2 GCC2 GCLC GCN1 GDI1 GDI2 GEMIN5 GET3 GFM1 GFPT1 GGA1 GGA3 GGCT GGH GGPS1 GGT1 GIGYF2 GIT2 GK GLB1 GLG1 GLIPR2 GLMN GLO1 GLOD4 GLRX3 GLS GLUD1 GLUD2 GLUL GLYR1 GMFB GMFG GMPPB GMPR2 GMPS GNA12 GNAI2 GNAI3 GNB1 GNB4 GNG5 GNL3 GNPDA1 GOLGA2 GOLGA3 GOLGA4 GOLGA5 GOLGB1 GOPC GORASP2 GOT2 GPD2 GPI GPNMB GPX1 GPX4 GRB2 GRHPR GRIPAP1 GRK2 GRPEL1 GSN GSPT1 GSPT2 GSR GSS GSTK1 GSTM1 GSTM3 GSTM4 GSTO1 GSTP1 GTF2F1 GTF2F2 GTF2I GTPBP4 H1-0 H1-10 H1-2 H1-3 H1-4 H1-5 H2AC12 H2AC21 H2AC4 H2AX H2BC26 H4C1 H6PD HADH HADHA HADHB HAGH HARS1 HARS2 HBA1 HBS1L HCCS HCFC1 HCK HCLS1 HDAC1 HDAC2 HDGF HDGFL2 HDLBP HEATR3 HEBP1 HEBP2 HECTD1 HEXA HEXB HGS HIBCH HINT1 HK1 HK2 HLA-A HM13 HMBS HMGA1 HMGB1 HMGB2 HMGB3 HMGCL HMGCS1 HMGN2 HMOX2 HNMT HNRNPA0 HNRNPA1 HNRNPA2B1 HNRNPAB HNRNPC HNRNPD HNRNPDL HNRNPF HNRNPH1 HNRNPH2 HNRNPK HNRNPL HNRNPLL HNRNPM HNRNPR HNRNPU HNRNPUL1 HNRNPUL2 HOOK3 HP1BP3 HPCAL1 HPRT1 HRAS HS2ST1 HSD17B10 HSD17B11 HSD17B12 HSD17B4 HSDL2 HSP90AA1 HSP90AB1 HSP90B1 HSPA14 HSPA1A HSPA2 HSPA4 HSPA4L HSPA5 HSPA8 HSPA9 HSPB1 HSPD1 HSPE1 HSPH1 HTATIP2 HTATSF1 HTT HUWE1 HYOU1 IARS1 ICAM1 IDH1 IDH3A IDH3B IDH3G IFI35 IFIH1 IGBP1 IGF2BP2 IGF2R IK IKBIP IKBKG IL1B IL4I1 ILF2 ILF3 ILK ILKAP IMMT IMPA1 IMPDH1 IMPDH2 INF2 INPP5D INPPL1 INTS14 INTS9 IPO5 IPO7 IQGAP1 IQGAP2 IRAK4 IREB2 IRF2BPL IRGQ IST1 ITGA4 ITGA5 ITGAL ITGAM ITGAV ITGAX ITGB1 ITGB2 ITGB5 ITPR1 ITPR2 ITSN1 ITSN2 IVD IWS1 KANK1 KARS1 KCNAB2 KDM3B KHDRBS1 KHSRP KIF13B KIF2A KIF5B KLC1 KLC2 KPNA1 KPNA3 KPNA4 KPNB1 KRI1 KRR1 KRT1 KTN1 KYAT3 KYNU LACTB LACTB2 LAMP2 LAP3 LARP1 LARP7 LARS1 LARS2 LASP1 LBR LCP1 LDHA LDHB LEMD2 LETM1 LGALS1 LGALS3 LGALS8 LIMA1 LIMS1 LIPA LMAN1 LMAN2 LMNA LMNB1 LMNB2 LONP1 LPP LPXN LRP1 LRPAP1 LRPPRC LRRC40 LRRC47 LRRC59 LRRFIP1 LRRFIP2 LSM2 LSM4 LSM6 LTA4H LUC7L3 LUZP1 LY75 LYAR LYN LYPLA1 LYPLA2 LYPLAL1 LZIC MACF1 MACROH2A1 MAD1L1 MAGOH MANF MAP1B MAP1S MAP2K1 MAP2K2 MAP3K20 MAP3K7 MAP4 MAP4K4 MAPK1 MAPK3 MAPKAPK2 MAPKAPK3 MAPRE1 MAPRE2 MARCKS MAST2 MAT2A MAT2B MATR3 MCCC1 MCM2 MCM3 MCM5 MCM6 MCM7 MDH1 MDH2 ME1 ME2 METAP1 METAP2 MIA3 MLEC MMP14 MMP9 MMUT MNDA MOV10 MPP1 MRE11 MRPL1 MRPL11 MRPL12 MRPL15 MRPL37 MRPL39 MRPL44 MRPL9 MRPS23 MRPS25 MRPS31 MRPS7 MRRF MRTO4 MSI2 MSN MSR1 MSRA MTCH2 MTDH MTHFD1 MTHFD1L MTHFD2 MTPN MTR MTREX MTSS1 MVP MYBBP1A MYCBP2 MYDGF MYEF2 MYH10 MYH9 MYL12A MYL6 MYL6B MYLK MYO18A MYO1B MYO1E MYO1F MYO5A MYO6 MYO9B MYOF MZT2B NAA15 NAA16 NAA25 NAA35 NAA50 NACA NAE1 NAGA NAMPT NANS NAP1L1 NAP1L4 NAPA NAPG NARS1 NASP NAT10 NAXE NCAPD2 NCBP1 NCF1 NCF2 NCF4 NCK1 NCKAP1L NCOA7 NDRG2 NDUFA10 NDUFA8 NDUFAF4 NDUFB10 NDUFB9 NDUFS1 NDUFV1 NDUFV3 NEDD8 NEDD8-MDP1 NEK9 NELFB NELFE NEMF NENF NF2 NFKB1 NFKB2 NHLRC2 NIBAN1 NIBAN2 NIPSNAP1 NIPSNAP2 NISCH NIT2 NKRF NLN NME2 NMI NMT1 NNT NOL10 NOLC1 NONO NOP10 NOP56 NOP58 NOSIP NPC1 NPC2 NPEPPS NPL NPLOC4 NPM1 NQO1 NR3C1 NRAS NRDC NRP1 NSDHL NSF NSFL1C NSMAF NSUN2 NT5E NUBP1 NUCB1 NUCB2 NUCLEOLIN NUDC NUDCD1 NUDT21 NUDT5 NUFIP2 NUMB NUP107 NUP133 NUP153 NUP155 NUP210 NUP214 NUP50 NUP54 NUP62 NUP88 NUP93 NUP98 OAS2 OAS3 OAT OCIAD1 OCIAD2 OGA OGT OLA1 OPA1 OS9 OSBP OSBPL8 OSBPL9 OSTF1 OTUB1 OTULINL OXR1 OXSR1 P3H1 P4HA1 P4HB PA2G4 PABPC1 PABPN1 PAFAH1B1 PAICS PAK1 PAK2 PANK4 PANX1 PAPSS1 PARK7 PARN PARP1 PARP14 PARS2 PARVA PBDC1 PC PCBP1 PCBP2 PCF11 PCK2 PCM1 PCMT1 PCYT1A PDAP1 PDCD11 PDCD5 PDCD6 PDCD6IP PDHA1 PDHX PDIA3 PDIA5 PDIA6 PDLIM5 PDLIM7 PDP1 PDPR PDS5A PDS5B PDXDC1 PDXK PEA15 PECAM1 PFDN1 PFDN2 PFDN5 PFDN6 PFKL PFKP PFN1 PGAM1 PGD PGK1 PGK2 PGM2 PGM3 PHB1 PHF3 PHF6 PHGDH PHPT1 PI4K2A PI4KA PICALM PIH1D1 PIK3C3 PIK3CB PIK3R1 PIP4K2A PIP4K2C PITPNA PITPNB PITRM1 PKM PKN1 PLAA PLCB2 PLCB3 PLCG2 PLEC PLEK PLEKHO2 PLGRKT PLIN2 PLIN3 PLOD1 PLPBP PLRG1 PLXNB2 PLXND1 PML PMPCA PMPCB PNN PNP PNPT1 POGLUT1 POGLUT3 POGZ POLD1 POLR1A POLR2A POLR2B POP1 POR POTEF PPA2 PPCS PPFIA1 PPIA PPIB PPIC PPID PPIE PPIF PPIH PPIL1 PPIL3 PPIP5K2 PPM1A PPM1G PPME1 PPP1CA PPP1CB PPP1CC PPP1R10 PPP1R12A PPP1R21 PPP1R7 PPP1R9B PPP2R1A PPP2R2A PPP2R5C PPP2R5D PPP3CA PPP3R1 PPP4R3A PPP5C PPP6C PPP6R3 PPT1 PRDX1 PRDX2 PRDX4 PRDX5 PRDX6 PREP PRKAA1 PRKACA PRKAR2A PRKCA PRKCD PRKCSH PRKDC PRKRA PRMT3 PRMT5 PRP4K PRPF19 PRPF3 PRPF31 PRPF4 PRPF40A PRPF6 PRPF8 PRPS1 PRPS2 PRRC1 PRRC2A PRRC2C PRXL2A PSAP PSAT1 PSD3 PSMA1 PSMA2 PSMA3 PSMA4 PSMA5 PSMA6 PSMA7 PSMB1 PSMB3 PSMB7 PSMC1 PSMC2 PSMC3 PSMC6 PSMD1 PSMD10 PSMD11 PSMD12 PSMD13 PSMD14 PSMD2 PSMD3 PSMD4 PSMD6 PSMD7 PSMD8 PSME1 PSME2 PSME3 PSPC1 PTBP1 PTBP3 PTGES2 PTGES3 PTGR1 PTGS1 PTK2B PTPA PTPN1 PTPN11 PTPN12 PTPN6 PTPRC PTPRE PTPRJ PUF60 PUM1 PUM2 PUM3 PURA PURB PUS1 PWP1 PXN PYCARD PYGL QKI QPRT RAB10 RAB11B RAB13 RAB14 RAB1A RAB1B RAB22A RAB2A RAB31 RAB35 RAB3GAP1 RAB3GAP2 RAB5A RAB5B RAB5C RAB7B RAB8A RAB8B RABEP1 RABGAP1 RABGGTA RAC1 RAC2 RACK1 RAD21 RAD23A RAD23B RAE1 RALA RALB RALY RANBP1 RANBP3 RANBP6 RAP1A RAP1B RAP1GDS1 RAP2B RARS1 RASA1 RASA3 RB1 RBBP4 RBBP6 RBM12 RBM14 RBM17 RBM19 RBM25 RBM26 RBM27 RBM28 RBM39 RBM4 RBM5 RBMXL1 RCC1 RCN1 RCOR1 RDX RECQL RELCH REPS1 RGS1 RGS10 RHEB RHOA RHOC RHOG RLF RMDN1 RNASEL RNASET2 RNF20 RNF213 RNF214 RNH1 RNMT RNPEP RNPS1 ROCK1 RPAP3 RPE RPF2 RPL10A RPL11 RPL12 RPL13A RPL14 RPL15 RPL17 RPL18 RPL18A RPL19 RPL21 RPL22 RPL22L1 RPL23 RPL23A RPL26 RPL26L1 RPL27 RPL27A RPL28 RPL29 RPL3 RPL30 RPL32 RPL35 RPL36A RPL38 RPL4 RPL5 RPL6 RPL7A RPL8 RPLP0 RPLP1 RPLP2 RPN1 RPN2 RPRD1B RPRD2 RPS11 RPS12 RPS13 RPS14 RPS15 RPS15A RPS16 RPS17 RPS19 RPS20 RPS21 RPS23 RPS24 RPS25 RPS27A RPS3 RPS4X RPS4Y1 RPS5 RPS6 RPS6KA1 RPS6KA3 RPS7 RPS8 RPS9 RRBP1 RRS1 RSL1D1 RTCA RTCB RTN4IP1 RTRAF RUVBL1 S100A10 S100A11 S100A4 S100A6 S100A8 SACM1L SAE1 SAMD9 SAMHD1 SAP18 SAR1A SARNP SART1 SBDS SCARB2 SCCPDH SCFD1 SCP2 SCYL2 SDF4 SDHA SDHB SDSL SEC16A SEC24C SEC24D SEC31A SEC62 SEC63 SEL1L SEPHS1 SEPTIN11 SEPTIN6 SEPTIN7 SEPTIN8 SEPTIN9 SERPINB1 SERPINB10 SERPINB8 SERPINC1 SERPINH1 SET SF1 SF3A1 SF3A2 SF3B1 SF3B2 SF3B3 SFPQ SGTA SGTB SH3BGRL SH3BGRL3 SH3BP1 SH3GL1 SH3GLB1 SHMT2 SHTN1 SIN3A SKP1 SLC25A1 SLC25A13 SLC25A3 SLC25A5 SLC25A6 SLC4A7 SLFN5 SLK SMARCA2 SMARCA5 SMC1A SMCHD1 SMS SNAP23 SNAP29 SND1 SNRNP200 SNRNP70 SNRPA SNRPA1 SNRPB2 SNU13 SNX1 SNX18 SNX2 SNX5 SNX6 SOD2 SON SORD SPATS2L SPCS2 SPTBN1 SRGAP2 SRM SRP14 SRP54 SRP68 SRP9 SRPRA SRPRB SRRM2 SRRT SRSF2 SRSF5 SRSF6 SSBP1 SSR3 ST13 STAM2 STAT1 STAT3 STAU1 STIM1 STIP1 STK25 STK26 STK3 STOM STOML2 STRAP STRBP STX3 STX7 STXBP2 SUB1 SUCLA2 SUGT1 SULT1A1 SUMF2 SUMO3 SUN2 SUPT16H SUPT5H SUPT6H SWAP70 SYAP1 SYK SYNCRIP TAB1 TAF15 TAGLN2 TALDO1 TAOK1 TAOK3 TBC1D15 TBC1D5 TBC1D9B TBCA TBCB TBCE TBK1 TCERG1 TCOF1 TCP1 TDP1 TEX2 TFB2M TFG TFRC TGFBI TGM2 TGOLN2 THOC2 TIAL1 TIMCC TIMM13 TIMMDC1 TKFC TLN2 TMED10 TMED4 TMED5 TMED9 TMT1A TMT1B TMX3 TNPO1 TNRC6B TNS1 TNS3 TOM1 TOMM34 TOMM40 TOP1 TOP2A TPD52 TPD52L2 TPM2 TPP2 TRAPPC8 TRIM2 TRIM25 TRIP11 TRIP12 TRMT10C TRMT5 TRNT1 TSLIG3A TSLIG3B TSNAX TTC1 TTLL12 TUBA4A TUFM TXN TXNDC12 TXNDC5 TXNL1 TYMP U2SURP UAP1L1 UBA3 UBA6 UBE2L3 UBE2M UBE2N UBE2O UBE2V2 UBE3A UBFD1 UBR4 UBTF UBXN4 UCHL3 UFD1 UFL1 UGDH UNC45A UQCRB UQCRC1 UQCRC2 USO1 USP10 USP13 USP14 USP39 USP4 USP9X UTRN UXS1 VAPA VAPB VAV3 VCP VDAC1 VPS13C WARS1 WASHC2C WBP11 WDR12 XPO1 YARS1 YBX3 YTHDF1 ZEB2 ZNG1A ZRANB2

Column: elife-37059-fig1-data1.csv--AHSG
Caption: Source data for Figure 1A: Co-abundance networks in edgelist format (Columns: Protein A - Protein B).Co-abundance network for M(-)
Genes (1844): ABRACL ABRAXAS2 ACADM ACTG1 ACTR2 ACTR3 ADH5 AGL AGO1 AGO2 AHCY AHCYL1 AHNAK AIFM1 AK1 AK3 AKR1A1 ALB ALDH4A1 ALDH9A1 ALDOC AMPD2 AMPD3 ANKRD17 ANO6 ANPEP ANXA4 ANXA5 ANXA6 AP1B1 AP1G1 AP1M1 AP2A1 AP2A2 AP2B1 AP3D1 APEH APEX1 API5 APIP APOOL APPL1 ARF1 ARFGAP3 ARFGEF2 ARHGAP1 ARHGAP17 ARHGAP18 ARHGAP25 ARHGAP30 ARHGAP4 ARHGEF1 ARHGEF6 ARHGEF7 ARID1B ARIH2 ARL8B ARMC8 ARPC2 ARPC3 ARPC4 ARRB2 ASAP1 ASCC3 ASH2L ASL ASNS ATAD3A ATG7 ATL3 ATM ATOX1 ATP13A1 ATP1A1 ATP1B1 ATP1B3 ATP2A2 ATP5F1C ATP5ME ATP5MG ATP5PD ATP5PO ATP6V1B2 ATP6V1C1 ATP6V1E1 ATP6V1H AUP1 B2M BABAM2 BAG6 BANF1 BAZ1A BCAS2 BCAT1 BECN1 BICD2 BIRC6 BKGD BLMH BLVRA BLVRB BMP2K BPNT1 BPNT2 BROX BTF3L4 BTK BZW1 BZW2 C11orf58 CAB39 CAD CALM1 CALU CAMK1 CAMSAP1 CAND1 CANX CAP1 CAPG CAPN1 CAPN2 CAPRIN1 CAPZA2 CAPZB CARS1 CASP1 CASP3 CASP4 CASP8 CAST CBL CBR1 CBS CBX3 CBX5 CC2D1B CCAR2 CCDC25 CCDC88A CCDC93 CCT2 CCT3 CCT5 CCT6A CCT6B CD2AP CD44 CD81 CD9 CDC123 CDC37 CDC42BPB CDK11B CDK5 CDK5RAP3 CDK6 CDK9 CDKN2AIP CDV3 CELF1 CEP170 CERT1 CETN2 CFL1 CHAMP1 CHID1 CHMP4B CIAO1 CIRBP CISD2 CKAP4 CKAP5 CLASP1 CLIC1 CLIC4 CLINT1 CLIP1 CLIP2 CLPB CLTB CLTC CMAS CMPK1 CNDP2 CNN2 CNOT1 CNOT10 CNOT12 CNP CNPY3 COA7 COASY COG2 COG3 COG5 COL6A1 COLGALT1 COMT COPA COPB1 COPE COPG1 COPG2 COPS2 COPS3 COPS5 CORO1A CORO1B CORO7 COX4I1 COX5B COX6C COXFA4 CPNE2 CPNE3 CPPED1 CPSF2 CPT2 CRIP1 CRKL CRTAP CS CSE1L CSF1R CSK CSNK2A2 CSRP1 CSTB CTNNA1 CTNND1 CTPS1 CTPS2 CTR9 CTSA CTSC CTSD CTSH CTSL CTSS CUL1 CUL3 CUL4B CUTA CUX1 CYB5R1 CYB5R3 CYBB CYC1 CYCS CYFIP1 CYRIB CYTH4 DAB2 DAP DAP3 DARS2 DBI DBNL DBT DCAF1 DCPH1 DCPS DCTD DCTN1 DCTN2 DCTN4 DCUN1D1 DCXR DDB1 DDOST DDX1 DDX17 DDX18 DDX23 DDX24 DDX39A DDX39B DDX3X DDX3Y DDX42 DDX46 DDX5 DDX6 DDX60L DECR1 DEK DENND3 DENR DGKZ DGLUCY DHRS4 DHX15 DHX29 DHX30 DHX36 DHX9 DIAPH1 DIAPH2 DIDO1 DKC1 DLAT DLD DLGAP4 DLST DNAJA2 DNAJA3 DNAJB1 DNAJB11 DNAJC10 DNAJC13 DNAJC2 DNAJC3 DNAJC8 DNM1 DNM1L DNM2 DOCK2 DOCK5 DOCK8 DOP1B DPM1 DPP3 DPP9 DPY30 DPYSL2 DRG1 DSTN DTX3L DTYMK DYNC1H1 DYNC1I2 DYNC1LI1 DYNLL1 DYNLL2 DYNLRB1 DYNLT1 EBNA1BP2 ECH1 ECHDC1 ECHS1 ECPAS EEA1 EEF1A2 EEF1B2 EEF1D EEF1G EFHD2 EFTUD2 EHD1 EHD4 EIF1 EIF1B EIF2A EIF2AK2 EIF2B1 EIF2B3 EIF2S1 EIF2S2 EIF2S3 EIF3A EIF3B EIF3E EIF3I EIF3J EIF3K EIF3L EIF3M EIF4A2 EIF4A3 EIF4B EIF4E EIF4G1 EIF4G3 EIF5 EIF5B ELAVL1 ELMO1 ELMO2 ELOB ELOC EMC1 EMC8 EML2 EML4 ENO1 ENO2 ENOPH1 ENSA EP300 EPHX1 EPN1 EPS15L1 ERBIN ERGIC3 ERI3 ERLEC1 ERLIN1 ERLIN2 ERO1A ERP44 ESD ESYT1 ESYT2 ETF1 EVI2B EVL EXOC1 EXOC7 EXOSC10 FABP4 FABP5 FAH FAM114A2 FAM120A FAM50A FAR1 FARSA FARSB FASN FBP1 FCGRT FDPS FERMT2 FERMT3 FGD3 FH FHOD1 FIS1 FKBP1A FKBP2 FKBP3 FKBP4 FLII FLNB FLOT2 FMNL1 FMNL2 FN1 FNBP1 FNDC3A FNDC3B FNTA FRG1 FSCN1 FTO FUBP1 FUBP3 FUS FYB1 FYN G3BP1 G3BP2 G6PD GABARAP GALNT2 GANAB GART GATM GBA1 GBE1 GBP1 GBP2 GCC2 GCLC GCN1 GDI1 GDI2 GEMIN5 GFM1 GFPT1 GFUS GGA1 GGPS1 GGT1 GIGYF2 GIT2 GK GLB1 GLG1 GLIPR2 GLMN GLOD4 GLRX3 GLS GLUD1 GLUD2 GLUL GLYR1 GMFB GMFG GMPPB GNA12 GNAI2 GNAI3 GNB4 GNG5 GNL3 GNPDA1 GOLGA2 GOLGA3 GOLGA4 GOLGA5 GOLGB1 GORASP2 GOT2 GPD2 GPI GPNMB GPX1 GPX4 GRB2 GRHPR GRIPAP1 GRPEL1 GSN GSPT1 GSR GSS GSTK1 GSTM1 GSTM3 GSTO1 GSTP1 GTF2F1 GTF2F2 GTF2I GTPBP4 H1-0 H1-10 H1-2 H1-3 H1-4 H2AC21 H2AC4 H2AX H3-3A H4C1 H6PD HADH HADHA HADHB HAGH HARS2 HBA1 HBS1L HCCS HCFC1 HCK HCLS1 HDAC1 HDAC2 HDGF HDGFL2 HDLBP HEATR3 HEBP1 HEBP2 HECTD1 HERC4 HEXA HEXB HGS HIBCH HINT1 HK1 HK2 HLA-A HM13 HMBS HMGA1 HMGB1 HMGB2 HMGB3 HMGCL HMGCS1 HMGN2 HMOX2 HNMT HNRNPA0 HNRNPA1 HNRNPA3 HNRNPAB HNRNPC HNRNPD HNRNPF HNRNPH1 HNRNPH2 HNRNPK HNRNPL HNRNPLL HNRNPM HNRNPR HNRNPU HNRNPUL1 HNRNPUL2 HOOK3 HP1BP3 HPCAL1 HPRT1 HS2ST1 HSD17B10 HSD17B11 HSD17B12 HSD17B4 HSDL2 HSP90AA1 HSP90AB1 HSP90B1 HSPA14 HSPA1A HSPA2 HSPA4 HSPA5 HSPA9 HSPB1 HSPH1 HTATIP2 HTATSF1 HTT HUWE1 IARS1 IARS2 ICAM1 IDH1 IDH2 IDH3A IDH3B IDH3G IFI16 IFI35 IFIH1 IGBP1 IGF2BP2 IGF2R IK IKBKG IL1B IL4I1 ILF2 ILK ILKAP IMMT IMPA1 IMPDH1 IMPDH2 INF2 INPP5D INPPL1 INTS9 IPO5 IPO7 IQGAP1 IQGAP2 IRAK4 IREB2 IRF2BPL IST1 ITGA4 ITGA5 ITGAM ITGAV ITGAX ITGB1 ITGB2 ITGB5 ITPR1 ITPR2 ITSN1 ITSN2 IVD IWS1 KANK1 KARS1 KCNAB2 KDM3B KHDRBS1 KHSRP KIF13B KIF2A KIF5B KLC1 KLC2 KPNA1 KPNA3 KPNA4 KPNB1 KRAS KRR1 KRT1 KTN1 KYAT3 KYNU LACTB LACTB2 LAMP2 LARP1 LARP7 LARS1 LARS2 LASP1 LBR LCP1 LDHA LDHB LEMD2 LETM1 LGALS1 LGALS3 LGALS8 LIMA1 LIMS1 LIPA LMAN1 LMAN2 LMNA LMNB1 LMNB2 LONP1 LPP LRP1 LRPAP1 LRPPRC LRRC40 LRRC47 LRRC59 LRRFIP1 LRRFIP2 LSM2 LSM4 LSM6 LTA4H LUC7L2 LUC7L3 LY75 LYAR LYN LYPLA1 LYPLA2 LYPLAL1 LZIC MACF1 MACROH2A1 MAD1L1 MAGOH MANF MAP1B MAP2K1 MAP2K2 MAP3K20 MAP3K7 MAP4 MAP4K4 MAPK1 MAPK3 MAPKAPK2 MAPKAPK3 MAPRE1 MAPRE2 MAST2 MAT2A MAT2B MATR3 MCCC1 MCCC2 MCM2 MCM3 MCM4 MCM5 MCM7 MCTS1 MDH1 MDH2 ME1 ME2 METAP1 METAP2 MIA3 MICAL1 MLEC MMP14 MMP9 MMUT MNDA MOV10 MPP1 MRE11 MRPL1 MRPL11 MRPL12 MRPL15 MRPL37 MRPL44 MRPL9 MRPS23 MRPS25 MRPS31 MRPS7 MRRF MRTO4 MSI2 MSR1 MSRA MTCH2 MTDH MTHFD1 MTHFD1L MTHFD2 MTPN MTREX MTSS1 MVP MYBBP1A MYCBP2 MYEF2 MYH10 MYH9 MYL12A MYL6 MYL6B MYL9 MYLK MYO18A MYO1B MYO1E MYO1F MYO5A MYO6 MYO9B MYOF MZT2B NAA15 NAA16 NAA25 NAA35 NAA50 NACA NAE1 NAGA NAMPT NAP1L1 NAP1L4 NAPA NAPG NARS1 NASP NAT10 NBAS NCAPD2 NCAPH NCBP1 NCF1 NCF2 NCF4 NCK1 NCKAP1L NCOA7 NDRG2 NDUFA10 NDUFA8 NDUFAF4 NDUFB10 NDUFB9 NDUFS1 NDUFV1 NDUFV3 NECAP2 NEDD8 NEDD8-MDP1 NEK9 NELFB NELFE NEMF NENF NF2 NFKB1 NFKB2 NHLRC2 NIBAN1 NIPSNAP1 NIPSNAP2 NISCH NIT2 NKRF NLN NME2 NMI NMT1 NNT NOL10 NOL8 NOLC1 NONO NOP56 NOP58 NOSIP NPC1 NPC2 NPEPPS NPL NPLOC4 NPM1 NQO1 NR3C1 NRAS NRDC NRP1 NSDHL NSF NSFL1C NSMAF NSUN2 NT5E NUBP1 NUCB1 NUCB2 NUCLEOLIN NUDC NUDCD1 NUDT21 NUDT5 NUFIP2 NUMB NUP107 NUP133 NUP153 NUP155 NUP210 NUP214 NUP37 NUP50 NUP54 NUP62 NUP88 NUP93 NUP98 OAS2 OAS3 OAT OCIAD1 OCIAD2 OGA OGDH OGT OLA1 OPA1 OS9 OSBP OSBPL8 OSBPL9 OSTF1 OTUB1 OTULINL OXCT1 OXR1 OXSR1 P3H1 P4HA1 P4HB PA2G4 PABPC1 PABPC4 PABPN1 PACSIN2 PAFAH1B1 PAICS PAK1 PAK2 PANK4 PANX1 PAPSS1 PARK7 PARN PARP1 PARP14 PARS2 PARVA PC PCBP1 PCBP2 PCF11 PCK2 PCM1 PCMT1 PCYT1A PDAP1 PDCD11 PDCD5 PDCD6 PDCD6IP PDE12 PDHA1 PDHB PDHX PDIA3 PDIA4 PDIA5 PDIA6 PDLIM5 PDLIM7 PDP1 PDPR PDS5A PDS5B PDXDC1 PDXK PEA15 PECAM1 PFDN1 PFDN2 PFDN5 PFDN6 PFKL PFKP PFN1 PGAM1 PGD PGK1 PGK2 PGM2 PGM3 PHB1 PHF3 PHF6 PHGDH PHPT1 PI4K2A PI4KA PICALM PIH1D1 PIK3C3 PIK3CB PIK3CD PIK3R1 PIP4K2A PIP4K2B PIP4K2C PITPNA PITPNB PITRM1 PKM PKN1 PLAA PLCB2 PLCB3 PLCG2 PLEC PLEK PLEKHA2 PLEKHO2 PLIN2 PLIN3 PLOD1 PLPBP PLRG1 PLS3 PLXNB2 PLXND1 PML PMPCA PMPCB PNN PNPT1 POGLUT1 POGLUT3 POGZ POLD1 POLR1A POLR2A POLR2B POP1 POR POTEF PPA1 PPA2 PPCS PPFIA1 PPFIBP1 PPIA PPIB PPIC PPID PPIE PPIF PPIH PPIL1 PPIL3 PPIP5K2 PPM1A PPM1G PPME1 PPP1CA PPP1CB PPP1CC PPP1R10 PPP1R21 PPP1R7 PPP1R9B PPP2R1A PPP2R2A PPP2R5C PPP2R5D PPP3CA PPP3R1 PPP4R3A PPP5C PPP6C PPP6R3 PPT1 PRDX1 PRDX2 PRDX3 PRDX4 PRDX5 PRDX6 PREP PRKAA1 PRKACA PRKAR2A PRKCA PRKCD PRKCSH PRKDC PRKRA PRMT1 PRMT3 PRMT5 PRP4K PRPF19 PRPF3 PRPF31 PRPF4 PRPF40A PRPF6 PRPF8 PRPS1 PRPS2 PRRC1 PRRC2A PRRC2C PRXL2A PSAP PSAT1 PSD3 PSIP1 PSMA1 PSMA2 PSMA3 PSMA4 PSMA5 PSMA6 PSMA7 PSMB1 PSMB3 PSMB7 PSMC1 PSMC2 PSMC3 PSMC4 PSMC6 PSMD1 PSMD10 PSMD11 PSMD12 PSMD13 PSMD14 PSMD2 PSMD3 PSMD4 PSMD6 PSMD7 PSMD8 PSME1 PSME2 PSME3 PSPC1 PTBP1 PTBP3 PTGES2 PTGES3 PTGR1 PTGS1 PTK2B PTPA PTPN1 PTPN11 PTPN12 PTPN23 PTPN6 PTPRC PTPRE PTPRJ PUF60 PUM1 PUM2 PUM3 PURA PURB PUS1 PWP1 PXN PYCARD PYGB PYGL PYM1 QDPR QKI QPRT RAB10 RAB11B RAB14 RAB1A RAB1B RAB22A RAB2A RAB31 RAB35 RAB3GAP1 RAB3GAP2 RAB5A RAB5B RAB5C RAB7A RAB7B RAB8A RAB8B RABEP1 RABGAP1 RABGAP1L RABGGTA RAC1 RAC2 RACK1 RAD21 RAD23A RAD23B RAD50 RAE1 RAI14 RALB RALY RAN RANBP1 RANBP3 RANBP6 RANGAP1 RAP1A RAP1B RAP1GDS1 RAP2B RARS1 RASA1 RASA3 RB1 RBBP4 RBBP6 RBBP7 RBM12 RBM14 RBM17 RBM19 RBM25 RBM26 RBM27 RBM28 RBM39 RBM4 RBM5 RBM8A RBMS1 RBMXL1 RCC1 RCC2 RCN1 RCOR1 RDX RECQL RELCH REPS1 REXO4 RFTN1 RGS1 RGS10 RHEB RHOA RHOC RHOG RLF RMDN1 RNASEL RNASET2 RNF20 RNF213 RNF214 RNH1 RNMT RNPEP RNPS1 RO60 ROCK1 ROCK2 RP2 RPA1 RPAP3 RPE RPL10 RPL10A RPL11 RPL12 RPL13A RPL14 RPL15 RPL17 RPL18 RPL18A RPL21 RPL22 RPL22L1 RPL23 RPL23A RPL24 RPL26 RPL26L1 RPL27 RPL27A RPL28 RPL29 RPL3 RPL30 RPL31 RPL32 RPL35 RPL38 RPL4 RPL5 RPL6 RPL7 RPL7A RPL7L1 RPL8 RPL9 RPLP0 RPLP1 RPLP2 RPN1 RPN2 RPRD1B RPRD2 RPS10 RPS11 RPS12 RPS13 RPS14 RPS15 RPS15A RPS16 RPS17 RPS18 RPS19 RPS2 RPS20 RPS21 RPS23 RPS24 RPS25 RPS27A RPS3 RPS4X RPS4Y1 RPS5 RPS6 RPS6KA1 RPS6KA3 RPS7 RPS8 RPS9 RPSA RRBP1 RRS1 RSL1D1 RSU1 RTCA RTF1 RTN4IP1 RUFY1 RUVBL1 RUVBL2 S100A10 S100A11 S100A4 S100A6 S100A8 SACM1L SAE1 SAFB SAFB2 SAMD9 SAMHD1 SAP18 SAR1A SAR1B SARNP SART1 SART3 SASH1 SBDS SCAF11 SCAMP3 SCARB2 SCCPDH SCFD1 SCP2 SCPEP1 SCYL1 SCYL2 SDCBP SDHA SDHB SDSL SEC16A SEC23IP SEC24C SEC24D SEC31A SEC62 SEC63 SEL1L SELENOF SEPHS1 SEPTIN11 SEPTIN6 SEPTIN7 SEPTIN8 SEPTIN9 SERBP1 SERPINB1 SERPINB10 SERPINB8 SERPINC1 SERPINH1 SET SF1 SF3A1 SF3A2 SF3A3 SF3B1 SF3B2 SF3B3 SFPQ SGTA SGTB SH3BGRL SH3BGRL3 SH3BP1 SH3GL1 SH3GLB1 SH3KBP1 SHMT2 SHTN1 SIN3A SKIC3 SKP1 SLC25A1 SLC25A13 SLC25A24 SLC25A3 SLC25A5 SLC25A6 SLC3A2 SLC4A1AP SLC4A7 SLFN5 SLK SLTM SMAP2 SMARCA2 SMARCA4 SMARCA5 SMARCC2 SMC1A SMC2 SMC3 SMC4 SMCHD1 SMS SNAP23 SNAP29 SND1 SNRNP200 SNRNP40 SNRNP70 SNRPA SNRPA1 SNRPB2 SNRPC SNRPD2 SNRPD3 SNTB1 SNU13 SNW1 SNX1 SNX18 SNX2 SNX3 SNX5 SNX6 SNX9 SOD2 SON SORD SPAG9 SPATS2L SPCS2 SPTAN1 SPTBN1 SPTLC1 SQLE SQOR SQSTM1 SRC SRGAP2 SRM SRP14 SRP54 SRP68 SRP72 SRP9 SRPK1 SRPRA SRPRB SRRM1 SRRM2 SRRT SRSF1 SRSF2 SRSF5 SRSF6 SRSF9 SSB SSBP1 SSR3 SSRP1 ST13 STAM2 STAT1 STAT3 STAT6 STAU1 STIM1 STIP1 STK10 STK24 STK25 STK26 STK3 STK38 STK38L STK4 STMN1 STOM STOML2 STRAP STRBP STX12 STX3 STX4 STX7 STXBP2 STXBP3 SUB1 SUCLA2 SUCLG2 SUGP1 SUGP2 SUGT1 SULT1A1 SUMF2 SUMO2 SUMO3 SUN2 SUPT16H SUPT5H SUPT6H SWAP70 SYAP1 SYK SYNCRIP SYNJ2 TAB1 TACC1 TAF15 TAGLN2 TALDO1 TAOK1 TAOK3 TAP2 TARDBP TARS1 TATDN1 TBC1D15 TBC1D5 TBC1D9B TBCA TBCB TBCE TBK1 TBL1XR1 TCEA1 TCERG1 TCOF1 TCP1 TDP1 TDRD7 TECR TES TEX2 TFAM TFB2M TFG TFRC TGFBI TGM2 TGOLN2 THOC2 THOP1 THRAP3 THUMPD1 THYN1 TIAL1 TIMCC TIMM13 TIMM44 TIMMDC1 TIPRL TKFC TKT TLE3 TLK2 TLN2 TLR2 TMED10 TMED4 TMED5 TMED9 TMOD3 TMPO TMT1A TMT1B TMX1 TMX3 TNPO1 TNRC6B TNS1 TNS3 TOM1 TOMM34 TOMM40 TOMM70 TOP1 TOP2A TOP2B TOR1AIP2 TPD52 TPD52L2 TPI1 TPM1 TPM2 TPM3 TPM4 TPP2 TPR TPT1 TRAP1 TRAPPC8 TRIM2 TRIM25 TRIM28 TRIM33 TRIP11 TRIP12 TRMT10C TRMT5 TRNT1 TSFM TSG101 TSLIG3B TSNAX TTC1 TTLL12 TUBA1B TUBA1C TUBA4A TUBB3 TUBB6 TUBGCP2 TUFM TUT7 TWF2 TXLNA TXN TXNDC12 TXNDC5 TXNDC9 TXNL1 TXNRD1 TYMP U2AF2 U2SURP UAP1L1 UBA1 UBA2 UBA3 UBA6 UBAP1 UBAP2L UBE2I UBE2J1 UBE2K UBE2L3 UBE2M UBE2N UBE2O UBE2R2 UBE2V1 UBE2V2 UBE3A UBE4A UBFD1 UBR4 UBTF UBXN4 UBXN7 UCHL3 UCHL5 UFC1 UFD1 UFL1 UGDH UGGT1 UGP2 UMPS UNC45A UPF1 UPF2 UQCRB UQCRC1 UQCRC2 UQCRFS1 USO1 USP10 USP13 USP14 USP15 USP24 USP39 USP4 USP5 USP7 USP8 USP9X UTP18 UTRN UXS1 VAC14 VAPA VAPB VARS1 VASP VAT1 VAV1 VAV3 VBP1 VCL VCP VCPIP1 VDAC1 VDAC2 VDAC3 VIM VPS11 VPS13C VPS25 VPS26A VPS28 VPS35 VPS37A VPS4A VPS4B VRK1 VTA1 WARS1 WAS WASF2 WBP11 WBP2 WDFY4 WDR1 WDR12 WDR26 WDR5 WDR82 WDR91 XPNPEP1 XPO1 XPO7 XRCC1 XRCC5 XRCC6 XRN2 YARS1 YBX1 YBX3 YKT6 YLPM1 YTHDF1 YTHDF2 YTHDF3 YWHAB YWHAE YWHAG YWHAH YWHAQ YWHAZ YY1 ZC3H15 ZC3H18 ZC3H7B ZC3HAV1 ZCCHC8 ZEB2 ZFR ZMPSTE24 ZMYND8 ZNF207 ZNF281 ZNF318 ZNF326 ZNF622 ZNF638 ZNF830 ZPR1 ZRANB2 ZW10 ZYX
